Paper: PMC8787427
Source: Rummagene, which extracts columns of genes from supplementary tables. Genes are given as human symbols even where the study used another organism, and not in the table's order.

Column: ADVS-9-2103631.nxml--Upregulated_genes
Caption: identified candidate genes related to IVDD progression, including HSPH1, CTGF, MMP13, and HSP90AA1 (Table **2**)  DEGs by comparing severe degeneration grade (Grade III and IV) to mild degeneration grade (Grade I and II)GeneINHBAFHL2KLHL21CYR61HSPA1BNFATC2HSPH1CTGFMMP13HSP90AA1RTN4HSPA8ACTG1ANXA5LUMH3F3BHSPA1AGFPT2KLF4ATP1B1PCOLCE2EMP1SLC39A14HERPUD1PLOD2HSPB8ZSWIM6BTF3ANXA1ACKR3MYADMACTBAMOTL2FOXC2TXNUAP1TM4SF1RYBPFMODRPL30GPRC5AHSPD1FN1TMED2RANSERPINE2CTNNB1IL11OATCD55
Genes (50): ACKR3, ACTB, ACTG1, AMOTL2, ANXA1, ANXA5, ATP1B1, BTF3, CCN1, CCN2, CD55, CTNNB1, EMP1, FHL2, FMOD, FN1, FOXC2, GFPT2, GPRC5A, H3-3B, HERPUD1, HSP90AA1, HSPA1A, HSPA1B, HSPA8, HSPB8, HSPD1, HSPH1, IL11, INHBA, KLF4, KLHL21, LUM, MMP13, MYADM, NFATC2, OAT, PCOLCE2, PLOD2, RAN, RPL30, RTN4, RYBP, SERPINE2, SLC39A14, TM4SF1, TMED2, TXN, UAP1, ZSWIM6
